Paper: PMC5417068
Gene lists read by software from the paper's tables and supplementary files (Rummagene). Names were converted to human gene symbols, whatever the organism studied; row order is not kept.

Column: peerj-05-3275-s002.xlsx-table_2_csv-Unnamed_7
Caption: of 131 genes were differentially expressed between HQJE males and LQJE males (Fig. 3A; **Table S1**)  Differentially expressed genes between HQJE and LQJE Y-II males  Click here for additional data file
Genes (81): ABCB11, ABCC8, ACSBG1, ACVR2B, AFF3, AGRP, AKAP11, ANKRD52, ANPEP, ANXA1, APOE, ASTL, ATP1A1, ATP8B4, B3GNT7, BNIPL, BSN, CACNA1A, CACNA1H, CHD6, CNDP1, COL10A1, CSMD2, DNALI1, DUSP2, FAM117A, FAT1, FSCN2, GDPD3, GPR108, IRF1, ISG15, KAT7, KIF21B, KLHL33, KMT2C, LRRC2, LYST, MAMDC2, MOGAT1, MYH13, MYL1, MYL11, MYO1D, MYO7B, NFIB, NHERF2, NKAIN2, NPAS4, NR4A1, PCARE, PCMTD1, PDGFD, PNRC2, REELD1, SACS, SAG, SLC4A2, SMYD1, SOCS3, SPCS3, STMN1, SYNE1, SYT7, TK1, TMPRSS4, TNNC2, TNNI2, TNNT3, TNRC6C, TPH1, TRPC6, UBR4, VILL, WEE2, XCR1, XDH, ZBTB20, ZBTB7B, ZHX2, ZNF362

Column: peerj-05-3275-s002.xlsx-table_2_csv-Unnamed_8
Genes (80): ABCB11, ABCC8, ACSBG1, ACVR2B, AFF3, AGRP, AKAP11, ANKRD52, ANPEP, ANXA1, APOE, ASTL, ATP1A1, ATP8B4, B3GNT7, BNIPL, BSN, CACNA1A, CACNA1H, CHD6, CNDP1, COL10A1, CSMD2, DNALI1, DUSP2, FAM117A, FAT1, FSCN2, GDPD3, GPR108, IRF1, ISG15, KAT7, KIF21B, KLHL33, KMT2C, LRRC2, LYST, MAMDC2, MOGAT1, MYH13, MYL1, MYL11, MYO1D, MYO7B, NFIB, NHERF2, NKAIN2, NPAS4, NR4A1, PCARE, PCMTD1, PDGFD, PNRC2, SACS, SAG, SLC4A2, SMYD1, SOCS3, SPCS3, STMN1, SYNE1, SYT7, TK1, TMPRSS4, TNNC2, TNNI2, TNNT3, TNRC6C, TPH1, TRPC6, UBR4, VILL, WEE2, XCR1, XDH, ZBTB20, ZBTB7B, ZHX2, ZNF362
